Paper: PMC11783159
Source: Rummagene, which extracts columns of genes from supplementary tables. Genes are given as human symbols even where the study used another organism, and not in the table's order.

Column: JCMM-29-e70373-s001.docx-0-Gene_Symbol
Genes (75): ABCC12, ARHGAP10, ATP5ME, ATP5PO, B3GALT2, B3GAT1, BCAS1, BEST1, C2orf80, COL24A1, COX5A, COX5B, CYP26A1, DDRGK1, DIRAS2, DUSP4, FOXO4, FRMPD1, FTH1, GATB, GNG7, GUK1, HIPK2, HSPA1A, HSPE1, MAP1LC3B2, MBP, MOBP, MSANTD3-TMEFF1, MT-CO1, MT-CO2, MT-CYB, MT-ND1, MT-ND2, MT-ND4, MT-ND4L, MT-ND5, MTURN, NDUFA1, NDUFS5, NENF, NEURL1B, NLGN4Y, NTAN1, PAH, PAIP2B, PAQR6, PCDH11Y, PKP4, RAPGEF4, RGS8, RIMS1, RPL24, RPL31, RPL35, RPL36A, RPL6, RPL7, RPS12, RPS25, RPS7, SLCO4C1, SNRNP25, SPRY4, STUM, TCIM, TMEFF1, TOMM7, TP53INP2, TXN, UNC13C, VIP, VXN, WASHC3, ZNF804B

Column: JCMM-29-e70373-s001.docx-1-Gene_Symbol
Genes (241): A2M, ABI3BP, ACVR1, ACVR1C, ADAMTS16, ADORA3, AFAP1L1, ALDH1A2, ANXA2, AOX1, APLNR, APOL3, ARHGAP30, ATOH8, ATP10A, B4GALT1, BAIAP2L1, BMP5, BMP6, BNC2, BTG2, C10orf105, C1QA, C1R, C1RL, C1S, C1orf105, C2, C3AR1, C4A, C4B, C7, CASS4, CAVIN2, CCDC80, CCN2, CD163, CD4, CD44, CD84, CEBPD, CEMIP, CFAP47, CFI, CLEC1A, CLEC7A, COL1A2, COL3A1, COL6A3, COLEC12, CPAMD8, CPVL, CPXM2, CRIPTO, CTSC, CYP1B1, CYYR1, DAB2, DCN, DDIT4, DSG2, DSP, ECM2, EDN1, EDN3, ENPP6, EPCIP, ERRFI1, FAM13A, FAM177B, FBXO32, FCGBP, FKBP5, FMNL3, FMOD, FN1, FOSB, FOSL2, FOXC1, FRG2C, FRZB, FYB2, FZD7, GBP2, GIMAP1-GIMAP5, GIMAP4, GIMAP5, GIMAP6, GIMAP8, GLP1R, GPR15, GPR34, H1-3, HCLS1, HHAT, HK2, HLA-B, HLA-DOA, HLA-DPB1, HLA-E, HLA-F, IGF2, IGFBP5, IKZF1, IL13RA1, IL18, IL7R, INHBA, INS-IGF2, IRAK3, ITGA10, ITGA5, ITIH2, ITIH5, ITPRIPL2, KANK2, KDELR3, KDR, KLF2, KLF5, KLHL6, KYNU, LAMA2, LATS2, LEPR, LHFPL2, LYVE1, MAML3, MAP3K8, MGST2, MMP14, MMRN1, MPP4, MRC1, MS4A6A, MS4A7, MSR1, MTHFD2, MX1, MXRA5, MYBPHL, MYC, MYOF, NET1, NFKBIA, NFKBIZ, NID1, NPNT, NRP2, OAS2, OGN, OLFML1, OLFML2A, OMD, OTULINL, PAQR5, PDE6C, PDYN, PGM5, PHLDB2, PIK3R5, PKP2, PLA2R1, PLEKHA4, PPP1R10, PRDM1, PRDM6, PRKCH, PRRG4, PRX, PSTPIP2, PTGDS, RBM47, RGS18, RIPK1, RNASE6, RUNX1, SCARA5, SCPPPQ1, SERPINA1, SERPINB1, SERPINB9, SERPIND1, SERPINE1, SERPINE3, SERTAD2, SFRP2, SGK1, SIGLEC10, SIGLEC8, SIM2, SLC13A4, SLC16A12, SLC26A2, SLC26A7, SLC2A5, SLC47A1, SLC6A13, SLC6A20, SLC6A5, SLC7A2, SLC9A2, SLCO2B1, SLFN11, SP100, SP140L, SPTLC3, SRARP, ST6GAL1, STARD8, SVIL, SYT2, TAL1, TBX15, TBX3, TBXAS1, TET3, TFCP2L1, TGFBR2, THSD4, TLR2, TLR5, TMEM154, TMEM156, TMEM272, TNFRSF1B, TNFSF8, TRIM22, TRIM38, TRIM71, TRPA1, UHRF1, VSIG4, WEE1, ZBTB16, ZFP36, ZFX, ZIC1, ZNF155, ZNF189, ZNF599
